Gene lists read by software from the paper's tables and supplementary files (Rummagene). Names were converted to human gene symbols, whatever the organism studied; row order is not kept.

Genes (9): SRD5A1, HSD17B3, HSD11B1, CYP17A1, CYP11B1, CYP19A1, CYP21A2, HSD11B2, HSD3B1
Column: ijms-25-12704.nxml-Table_2-Steroid-MetabolizingEnzymes

Genes (5): SRD5A1, HSD11B2, CYP17A1, CYP11B1, HSD11B1
Column: ijms-25-12704.nxml-Table_3-Enzymes

Genes (7): HSD11B2, CYP11B1, SRD5A1, CYP17A1, HSD3B1, HSD11B1, HSD17B3
Column: ijms-25-12704.nxml-Table_4-Gene_Enzyme

Paper: PMC11640896
